Gene lists read by software from the paper's tables and supplementary files (Rummagene). Names were converted to human gene symbols, whatever the organism studied; row order is not kept.

Genes (19): CAPZB, FOS, CAPZA2, CCNB1, RHOC, CCNE1, RAC1, CCNA2, E2F3, ENAH, STAT1, CCNF, VASP, MYC, CDC42, RHOA, STAT3, RAF1, EVL
Column: NIHMS379071-supplement-1.pdf-0-Unnamed_0
Caption: with control tumors (Figure 2D-E), while apoptosis sensitivity in vivo was not overall decreased (**Figure S1**)

Genes (14): HRAS, RHOA, E2F3, VASP, MYC, FOS, STAT3, RAF1, CDC42, RHOC, GAPDH, STAT1, EVL, RAC1
Column: NIHMS379071-supplement-1.pdf-1-Gene_official_symbol
Caption: with control tumors (Figure 2D-E), while apoptosis sensitivity in vivo was not overall decreased (**Figure S1**)

Paper: PMC3473103
